Gene lists read by software from the paper's tables and supplementary files (Rummagene). Names were converted to human gene symbols, whatever the organism studied; row order is not kept.

Genes (51): BACH1, BBX, E2F3, E2F7, ELK4, ERF, ERG, ETS1, ETS2, ETV6, FOXC1, FOXC2, FOXK1, FOXL1, FOXO3, FOXP1, GATA3, GATA6, GLIS3, HIVEP2, IRF6, KLF12, KLF13, KLF4, MAFK, MECOM, MEF2C, MEOX2, MNT, NFATC1, NFE2L2, NFKB1, NR2C2, NR2F1, NR3C1, PBX1, RARA, RARB, RORA, RREB1, RUNX1, SMAD3, SOX13, SOX17, SOX4, TAL1, TBX18, TCF7L2, TEAD1, YY1, ZNF423
Column: thnov16p1386s2.xlsx-Table_S2-Supplementary_table_2_The_list_of_genes_related_to_Figure_3A_to_D

Genes (1834): A2ML1, AASS, ABCA1, ABCA13, ABCA5, ABCA6, ABCB11, ABCC8, ABCG2, ABHD17C, ABI3BP, ABO, ABTB2, ACACB, ACADM, ACKR1, ACKR2, ACP3, ACSL3, ACSM2B, ACTL7B, ACTRT1, ACVR1, ACVR2A, ACYP2, ADAM12, ADAM23, ADAM28, ADAM30, ADAMTS1, ADAMTS14, ADAMTS17, ADAMTS3, ADAMTS5, ADAMTS6, ADAMTS9, ADAMTSL1, ADAMTSL3, ADAT2, ADCY5, ADCYAP1R1, ADRA1D, ADRB1, ADTRP, AFAP1L2, AGBL3, AGMO, AGR3, AGTPBP1, AHCYL2, AICDA, AIG1, AIPL1, AJAP1, AK4, AK9, AKAP19, AKAP6, AKAP7, AKAP9, AKR1C1, AKR1C2, AKT3, ALCAM, ALDH5A1, ALK, ALOX5AP, ALPK1, ALPK2, ALX1, AMELX, AMPH, ANGPT1, ANK3, ANKEF1, ANKH, ANKRD17, ANKRD36B, ANKRD46, ANKRD50, ANKRD6, ANKRD7, ANO3, ANXA10, ANXA3, AOAH, AP1S3, APCDD1L, APCS, APLF, APOB, APP, APTX, AQP9, ARFGAP2, ARHGAP18, ARHGAP20, ARHGAP21, ARHGAP24, ARHGAP28, ARHGEF26, ARHGEF28, ARHGEF33, ARHGEF35, ARHGEF5, ARID1B, ARK2C, ARL14, ARL15, ARL3, ARL4A, ARL4C, ARL5A, ARMCX2, ARNT2, ARPP21, ARRDC3, ARSF, ARSJ, ARSL, ASAH2B, ASB18, ASB9, ASCC1, ASPRV1, ASXL3, ATG16L1, ATP12A, ATP13A5, ATP1A1, ATP2A2, ATP2B1, ATP6V1G3, ATP7B, ATP8A2, ATXN1, AUTS2, AVPR1A, B3GALNT2, B3GAT2, B3GNT6, BACH2, BANK1, BAZ2B, BBS10, BBS9, BCAS2, BCAS3, BCKDHB, BCL2, BCL2L14, BDKRB1, BDKRB2, BEND3, BEND7, BFSP1, BFSP2, BICC1, BIRC3, BLVRA, BMP4, BMP5, BMPER, BMPR1B, BMX, BNC2, BNIP1, BOC, BPNT2, BRD1, BRIP1, BTAF1, BTBD16, BTBD3, BTBD8, BTG3, BTLA, C10orf105, C11orf87, C14orf132, C18orf63, C1QTNF7, C1orf105, C1orf115, C1orf141, C1orf53, C1orf87, C3orf70, C4orf46, C5orf52, C6orf118, C6orf163, C8B, C9orf72, CAB39L, CABIN1, CACHD1, CACNA1D, CACNA1E, CACNA2D1, CACUL1, CALB2, CALCR, CALN1, CAMK1D, CAMK2D, CAPN3, CAPN8, CAPN9, CAPS2, CAPZB, CARD18, CARF, CARTPT, CASD1, CASK, CASP4, CASZ1, CAV3, CBLB, CCDC138, CCDC149, CCDC150, CCDC152, CCDC158, CCDC171, CCDC179, CCDC18, CCDC182, CCDC185, CCDC25, CCDC39, CCDC54, CCDC59, CCDC68, CCDC7, CCDC80, CCK, CCL1, CCL18, CCL23, CCL28, CCL5, CCNG1, CCR4, CCSER1, CD200R1L, CD244, CD28, CD2AP, CD302, CD38, CD5, CD80, CDH11, CDH12, CDH13, CDH2, CDH20, CDH23, CDH5, CDH6, CDK14, CDK15, CDK20, CDK5R1, CDK6, CDKL4, CDO1, CDON, CDPF1, CDRT15, CEACAM1, CEACAM8, CECR2, CELF2, CELSR1, CENPW, CEP112, CEP164, CEP350, CEP70, CEP78, CEP83, CEP85L, CERKL, CERS6, CFAP20DC, CFAP418, CFAP61, CFI, CH25H, CHAC2, CHAT, CHCHD6, CHD1, CHD6, CHGB, CHN1, CHODL, CHRFAM7A, CHRM5, CHRNB4, CHST15, CHST3, CHSY3, CILP, CIMIP6, CITED2, CKMT2, CLCA1, CLDN22, CLEC19A, CLEC4A, CLINT1, CLMP, CLRN3, CLSTN2, CLXN, CNBD2, CNGB1, CNGB3, CNIH3, CNOT2, CNTN2, CNTN5, CNTN6, CNTNAP3, COBLL1, COL15A1, COL21A1, COL23A1, COL25A1, COL6A3, COL8A1, COMMD9, CORO2B, COX18, COX6C, CPEB4, CPLX4, CPM, CPNE3, CPNE4, CPO, CPQ, CPXM2, CR1L, CRABP1, CRB1, CREB5, CRISPLD1, CRNN, CRP, CRTAC1, CRTAM, CRYL1, CSF1R, CSGALNACT1, CSMD1, CSMD3, CSNK1A1L, CSNK2A3, CST5, CST9L, CSTF2T, CT47A9, CTNNA2, CTNNA3, CTNNB1, CTSE, CTSL, CTTNBP2, CTTNBP2NL, CTXN3, CUBN, CUX2, CUZD1, CWC27, CWF19L2, CXCL1, CXCL12, CXCL13, CXCL6, CXCR4, CYCS, CYP1B1, CYP26A1, CYP26B1, CYP2J2, CYP2R1, CYP39A1, CYP3A5, CYP3A7, CYP4A11, CYP4A22, CYP8B1, CYRIA, CYTH3, CYTIP, DAAM1, DACH1, DACT1, DAO, DAOA, DAP, DAPK1, DARS1, DAZL, DBT, DCAF12L1, DCAF4L2, DCBLD2, DCLK1, DCLK2, DCLRE1A, DCN, DCT, DDI1, DDIT4L, DDX4, DDX43, DDX60, DEFA6, DENND1A, DENND1B, DENND2A, DENND2D, DEPDC1B, DEPTOR, DERL1, DESI2, DGKB, DGKI, DHRS2, DHRS9, DIRAS3, DKK2, DLG2, DLG5, DLGAP1, DMBT1, DNAH11, DNAH14, DNAI7, DNAJB9, DNAJC1, DNAJC10, DNAJC27, DNAJC6, DNHD1, DOCK2, DOCK8, DOK2, DOK5, DPH3, DRAM1, DRC11, DSE, DTHD1, DTNA, DTNBP1, DUOX2, DUSP23, DUSP29, DUT, DYNC1I1, DYNC2H1, DYNLRB2, DYSF, E2F7, EBF1, EBLN2, ECM2, ECT2, EDAR, EDDM3B, EDIL3, EDN2, EDNRB, EEPD1, EFCAB11, EFCAB14, EFCAB5, EFEMP1, EFHC2, EFNA5, EGF, EGFR, EHBP1, EHD3, EHF, EID1, EIF2AK2, EIF3C, ELAVL2, ELK3, ELOVL6, EMC2, EML6, EMP2, ENAM, ENGASE, ENKUR, ENPP4, ENPP6, ENTPD1, ENTPD3, ENTREP1, ENTREP2, EPB41L1, EPB41L3, EPB41L4B, EPB41L5, EPC2, EPG5, EPHA4, EPHA7, EPHB1, EPHX2, EPS8, EQTN, ERCC8, ERG, ESCO2, ESR1, ESRP1, ESRRB, ESYT3, ETAA1, ETNK1, ETNPPL, ETV3, ETV5, EVI2A, EXOC4, EXOC6B, EXPH5, EXT2, EYA1, FA2H, FABP3, FAIM, FAM110B, FAM117B, FAM124B, FAM13A, FAM169A, FAM171B, FAM180A, FAM181B, FAM25C, FAM25G, FAM3D, FAM47B, FAM76B, FAP, FAR2, FASLG, FAT3, FAT4, FAXC, FBLN5, FBN2, FBP1, FBXL13, FBXL17, FBXL7, FBXO7, FCER1A, FCER2, FCRL6, FDX1, FEM1C, FER1L6, FERMT1, FEZF1, FGD3, FGD6, FGF12, FGF14, FGF18, FGF6, FGFBP1, FGFBP2, FGFR2, FGGY, FHIP1A, FHIT, FIG4, FIGN, FITM2, FLRT3, FMN1, FMNL2, FMO1, FMO3, FMOD, FNTA, FNTB, FOXA1, FOXD4L5, FOXN2, FOXP1, FREM1, FREM3, FRK, FRMD1, FRMD3, FRMD6, FRMPD2, FRMPD4, FRRS1L, FRY, FSCB, FSTL4, FUT8, FZD1, FZD5, GAB1, GAB2, GABBR2, GABPA, GABRB1, GABRG1, GABRP, GADD45G, GALC, GALNT1, GALNT14, GALNT15, GALNT18, GALNT5, GALNT7, GALNTL5, GAPT, GARNL3, GAS1, GATA3, GATB, GBE1, GBP1, GBP6, GCLC, GCNT1, GCSH, GDF6, GDNF, GDPD1, GFRA2, GFRA3, GGTLC1, GJA1, GJA10, GJA5, GJB4, GLCE, GLDN, GLI2, GLIS3, GLRA1, GNA12, GNAS, GNG4, GOLGA1, GOLGA8K, GOLM2, GPAT2, GPC3, GPM6A, GPR12, GPR137C, GPR141, GPR26, GPR6, GPR83, GPRIN2, GPRIN3, GPX7, GRAMD1B, GRAMD1C, GRIA1, GRIA4, GRID1, GRM3, GRP, GRSF1, GSAP, GSDMC, GSTA4, GSX2, GTF2A1L, GUCY2C, GYPA, GYPB, GZMB, HABP2, HACE1, HAO1, HAPLN1, HAS2, HDAC8, HDAC9, HDC, HDDC2, HDGFL1, HEATR5B, HECTD2, HECW2, HELB, HEMK2, HENMT1, HERC6, HFM1, HGF, HHAT, HHIP, HHIPL2, HHLA2, HILPDA, HINT1, HIVEP3, HK3, HLF, HMCN1, HNRNPLL, HOMER1, HOPX, HOXA1, HS3ST1, HS6ST1, HS6ST2, HSF2, HSPA4, HSPA8, HTR1B, HTR4, HTR7, HTRA3, ICA1L, ICOS, IFI44, IFNG, IFNGR1, IFNK, IFRD1, IGF1, IGFBP3, IGFBP7, IGSF5, IL10RA, IL13RA2, IL15, IL16, IL17RD, IL18RAP, IL19, IL1R1, IL1RAPL1, IL20RB, IL23R, IL26, IL2RA, IL31RA, IL33, IL36R, IL7R, IMMP2L, IMPA2, IMPG2, ING2, INHBA, INIP, INO80C, INPP4B, INSL5, INSL6, INSM2, INSR, IP6K3, IPO5, IPO8, IQGAP2, IRAK3, IRF2, IRF2BPL, ISCA2, ISG20, ISL2, ISM1, ITGA1, ITGA8, ITGA9, ITGAM, ITGB2, ITLN1, ITPR1, ITPR2, IZUMO3, JADE1, JAK2, JAKMIP2, JARID2, JAZF1, JDP2, JMY, JPH1, KALRN, KANK1, KAZN, KBTBD11, KCNAB1, KCNB2, KCNE2, KCNE4, KCNIP1, KCNIP4, KCNJ10, KCNJ11, KCNJ15, KCNJ2, KCNJ3, KCNJ6, KCNK12, KCNMB1, KCNN3, KCNS3, KCTD16, KDM4E, KDM7A, KDR, KHDC1L, KIAA0408, KIAA1217, KIAA1614, KICS2, KIDINS220, KIF27, KIF2A, KIF5C, KIFAP3, KITLG, KIZ, KLF12, KLF4, KLHL14, KLHL23, KLHL38, KLRK1, KNG1, KPNA3, KPNA5, KRT84, KRTCAP3, KSR2, LACC1, LALBA, LAMP5, LCA5, LCLAT1, LCORL, LDB2, LDHAL6B, LDLRAD1, LDLRAD4, LEKR1, LEPR, LHCGR, LHX8, LIMA1, LINGO2, LIPC, LIPJ, LIPM, LIPN, LITAF, LMNTD1, LMO1, LMO2, LMO4, LMO7, LMTK2, LOXHD1, LPAR1, LPP, LRFN2, LRGUK, LRIG1, LRIT3, LRP12, LRRC18, LRRC49, LRRC4C, LRRC52, LRRC55, LRRC7, LRRC70, LRRN3, LTBP1, LUM, LUZP2, LY6H, LY9, LYPD6, LYPD6B, LYRM1, LYRM2, LYRM9, LYST, LYZL1, LYZL2, LYZL4, MAB21L1, MACIR, MACROD2, MAFB, MAGEB10, MAGEB18, MAGEB5, MAGI1, MAGI3, MAGOHB, MAMDC2, MAMLD1, MAN1A1, MANBA, MAP10, MAP1LC3B, MAP2, MAP2K5, MAP3K13, MAP3K7CL, MAP4K4, MAP9, MAPK10, MARK1, MARVELD2, MAT1A, MAT2B, MATCAP2, MATN2, MB21D2, MBL2, MBOAT2, MC4R, MCC, MCCC2, MCHR2, MCM9, MCMDC2, MCTP1, MEF2C, MELK, MEP1A, MEP1B, MEPE, METTL4, MFSD1, MFSD6, MGAT4C, MGMT, MGP, MICU1, MICU3, MIS18A, MISO1, MITF, MKKS, MKRN1, MMADHC, MMP15, MMP20, MN1, MOB3C, MOCOS, MOGAT1, MPEG1, MPP7, MPPED2, MRAP2, MRAS, MROH2B, MS4A2, MSGN1, MSI2, MSRA, MSRB3, MTBP, MTCH2, MTERF1, MTMR7, MTNR1B, MTUS1, MUSK, MXI1, MYBL1, MYF6, MYH10, MYLIP, MYO18B, MYO1B, MYO1E, MYO3B, MYO7A, MYOM3, NAALADL2, NACA2, NALCN, NAMPT, NANOS1, NAPEPLD, NARS2, NAT8, NAV3, NBEA, NBPF1, NCKAP5, NCOA2, NEB, NEBL, NECAP1, NEDD1, NEDD4L, NEGR1, NEK10, NEK11, NEK7, NEUROD1, NEUROG2, NFYC, NHEJ1, NHLH2, NHLRC1, NHLRC3, NIPAL2, NKAIN2, NLK, NMBR, NME8, NMU, NNT, NOC3L, NOG, NOL11, NOS1, NOS1AP, NOTCH2, NOX4, NOX5, NPAS3, NPIPA2, NPIPA5, NPIPB9, NPL, NPR3, NPVF, NR1D2, NR1I2, NR2C1, NR2E3, NR2F2, NR3C1, NR3C2, NR5A2, NRAP, NREP, NRG1, NRG3, NRN1, NRP1, NRP2, NRSN1, NT5C1B-RDH14, NTF3, NTPCR, NTRK2, NUAK1, NUBPL, NUDT7, NUP35, NXNL2, NXPE1, NXPE2, NXT1, OAS1, ODF1, OGFRL1, OLFM2, OLFM3, OLFML1, OLFML2A, OMA1, OPCML, OR10A3, OR10J1, OR10V1, OR2A1, OR2A7, OR52H1, OR56A1, OR9Q1, OSBPL8, OSMR, OSTF1, OSTN, OTOA, OTOGL, OVCH1, OXR1, P2RY1, P3H2, PABPC1, PABPC4L, PACRG, PACRGL, PADI1, PADI3, PADI4, PAG1, PAMR1, PANK1, PANK3, PAPOLG, PAPSS1, PAPSS2, PAQR5, PARD3, PARD3B, PARP11, PARP9, PAWR, PBOV1, PCBP3, PCDH15, PCDH18, PCDH7, PCF11, PCSK2, PCSK5, PCYT1A, PDC, PDCD6IP, PDCL2, PDE10A, PDE1A, PDE1C, PDE3A, PDE4D, PDE4DIP, PDE6H, PDE7B, PDE8B, PDGFB, PDGFC, PDHX, PDK4, PDSS2, PDZRN3, PDZRN4, PECR, PELI2, PEMT, PEX5, PEX7, PF4, PFN2, PGAP1, PHACTR1, PHACTR2, PHEX, PHGDH, PHIP, PHLDB2, PHLDB3, PHLPP1, PHTF1, PHTF2, PHYKPL, PI15, PIAS2, PIGL, PIK3C2G, PIK3CB, PIWIL4, PJA2, PKDCC, PKN2, PKNOX2, PKP2, PLA2G12A, PLA2G4A, PLA2G4E, PLAC8L1, PLAGL1, PLCB4, PLCE1, PLCG2, PLCL2, PLCXD3, PLEKHA1, PLEKHA5, PLEKHA7, PLK2, PLSCR1, PLSCR2, PLSCR4, PLXDC1, PLXDC2, PLXNA1, PLXNC1, PMEPA1, PMP2, PNLIPRP3, PNPLA4, POC1B-GALNT4, POF1B, POFUT3, POLD3, POLL, POLR2M, POM121L12, POMGNT2, PON1, PON3, POPDC1, POPDC3, POU1F1, POU2AF2, POU3F2, POU5F1B, POU5F2, PPARA, PPARG, PPARGC1A, PPIC, PPM1E, PPM1L, PPME1, PPP1R13B, PPP1R3A, PPP1R9A, PPP2R3A, PRB3, PRDM1, PRDM11, PRDM14, PRELID2, PREP, PREX2, PRG4, PRICKLE2, PRKCB, PRKCQ, PRKD1, PRMT3, PROK2, PROKR1, PROM1, PRR15, PRRC1, PRSS12, PRUNE2, PSAT1, PSMA1, PTAR1, PTCH1, PTCHD4, PTEN, PTGDR2, PTGER2, PTGER4, PTGFR, PTGR3, PTH2, PTHLH, PTPN13, PTPN3, PTPN4, PTPRD, PTPRG, PTPRM, PTPRQ, PURB, PURG, PXYLP1, PYURF, QPCT, QRFPR, QTMAN, R3HDML, RAB11A, RAB11FIP1, RAB3C, RAB3GAP2, RABGAP1L, RABL3, RAD51B, RAG2, RALBP1, RANBP3L, RAP1GDS1, RAP2A, RAPGEF1, RAPGEF2, RAPGEF4, RAPGEF5, RAPH1, RARB, RARS1, RASEF, RASGEF1A, RASGEF1B, RASGEF1C, RASGRF1, RASGRF2, RASL11A, RASL11B, RASSF10, RASSF6, RAVER2, RBMS1, RBP1, RBPJ, RBPMS, RCAN2, RCSD1, RD3, RDH14, REPS2, RETNLB, RFC3, RFK, RFPL4B, RFTN2, RFX3, RFXAP, RGS13, RGS18, RGS21, RGS5, RHOBTB1, RIC1, RIN2, RIOK2, RLN2, RNASE3, RND3, RNF125, RNF13, RNF133, RNF152, RNF180, RNF2, RNF217, RNF43, RNGTT, RNLS, ROBO1, RORA, RP1, RPAP2, RPL17, RPS23, RPS27A, RPS29, RREB1, RRP8, RSPO3, RSPO4, RTP1, RUFY1, RUFY4, RUNX1, RUNX1T1, RUNX2, RUSC2, RUVBL1, RXFP1, S100G, SAA1, SALL4, SAMD12, SAMD5, SASH1, SC5D, SCAPER, SCARA5, SCEL, SCFD2, SCG2, SCGB2B2, SCGN, SCMH1, SCN11A, SCN2A, SCN7A, SCN9A, SCNN1B, SCPEP1, SCRG1, SCYL3, SDHB, SDR42E2, SDR9C7, SEC22B, SEC24B, SEMA3C, SEMA3D, SEMA4F, SEMA6A, SEMA6D, SENP6, SENP7, SENP8, SERAC1, SERGEF, SERINC5, SERP2, SERPINC1, SERPINE2, SESN3, SESTD1, SETBP1, SFMBT2, SFRP1, SFRP5, SFTPA1, SGK3, SH2D4A, SH3BGRL2, SH3RF2, SHH, SHISA2, SHISA3, SIAH2, SIGLEC15, SIL1, SIM1, SIPA1L1, SIPA1L2, SIRPA, SIRPD, SIRPG, SKAP2, SLA, SLAMF7, SLC10A6, SLC10A7, SLC13A4, SLC14A1, SLC16A12, SLC16A7, SLC1A3, SLC1A4, SLC22A16, SLC22A23, SLC22A25, SLC23A2, SLC24A2, SLC24A5, SLC25A18, SLC25A24, SLC25A26, SLC25A38, SLC25A43, SLC26A3, SLC26A7, SLC28A3, SLC2A9, SLC35B3, SLC35D3, SLC39A10, SLC39A11, SLC39A8, SLC3A1, SLC40A1, SLC41A2, SLC47A2, SLC4A3, SLC4A4, SLC5A3, SLC5A9, SLC67A2, SLC6A15, SLC6A2, SLC6A6, SLC7A14, SLC8A1, SLC9A9, SLCO1B3, SLCO1C1, SLCO2A1, SLCO3A1, SLIT2, SLIT3, SLITRK1, SLMAP, SLX4IP, SMAD2, SMAD5, SMARCA2, SMIM20, SMIM23, SMLR1, SMOC1, SNAI2, SNCA, SNCAIP, SNTB1, SNTN, SNX10, SNX19, SNX24, SNX29, SNX7, SOBP, SOD3, SOHLH2, SORBS1, SORL1, SOS2, SOWAHB, SOX4, SOX5, SOX6, SP110, SPAG11B, SPATA12, SPATA16, SPATA31C1, SPATA31C2, SPATA31D1, SPDL1, SPECC1, SPEF2, SPINK9, SPIRE1, SPOCK3, SPON1, SPOPL, SPP1, SPP2, SPRY1, SPRY2, SPTLC3, SPTSSA, SRBD1, SRPK2, SRPX, SRSF1, SS18, SSB, SSBP2, SSPN, SSTR1, SSTR4, SSUH2, ST3GAL4, ST3GAL6, ST6GALNAC3, ST7, ST8SIA4, ST8SIA5, STAU2, STC1, STIM2, STK31, STK32A, STK38L, STMN2, STMND1, STOX2, STPG2, STRAP, STXBP6, SUCO, SUGCT, SULF1, SULT1C2, SULT1C4, SULT1E1, SUPT20HL2, SUSD4, SV2C, SVOP, SYCP2, SYDE2, SYN2, SYNE1, SYNPO2, SYT1, SYT17, SYT6, SYTL2, SYTL4, TAB2, TACR1, TACR3, TAF3, TANC2, TAS2R13, TAS2R40, TASP1, TAX1BP1, TBATA, TBC1D1, TBC1D19, TBC1D30, TBC1D3C, TBC1D4, TBX1, TBX18, TC2N, TCAF2, TCEA3, TCF4, TCF7L2, TCTN1, TDRD15, TDRD6, TDRP, TEKT5, TENM2, TENM3, TESC, TESK2, TEX26, TEX36, TF, TFCP2L1, TFDP2, TFEC, TFG, TFPI, TG, TGFA, TGFBR1, THBS1, THEM5, THSD4, THY1, TIAM1, TIGD4, TIGIT, TIMP3, TINAG, TJP1, TLE1, TLN2, TLR4, TLR5, TMC3, TMC5, TMEFF2, TMEM100, TMEM117, TMEM131, TMEM135, TMEM144, TMEM17, TMEM178A, TMEM185B, TMEM200C, TMEM215, TMEM229B, TMEM252, TMEM38B, TMEM45A, TMEM45B, TMEM65, TMEM67, TMEM72, TMEM74, TMTC1, TMTC2, TMX1, TMX4, TNFRSF19, TNFRSF21, TNFRSF8, TNFSF4, TNFSF8, TNIK, TNIP1, TNIP3, TNR, TOP6BL, TOX, TP53AIP1, TPBG, TPD52, TPD52L1, TPO, TRABD2B, TRDMT1, TRDN, TREH, TRHR, TRIL, TRIM10, TRIM2, TRIM29, TRIM34, TRIM6, TRIM9, TRIML1, TRMT11, TRPC3, TRPC4, TRPC7, TRPM1, TRPM3, TRPM6, TRPS1, TRPV6, TRUB1, TSEN15, TSEN2, TSGA10, TSHZ2, TSHZ3, TSN, TSPAN12, TSPAN2, TSPAN8, TSPYL5, TSSK1B, TTBK2, TTC39C, TTC9, TUSC1, TVP23C, TXNDC16, TXNDC8, TXNL1, TXNRD3, UBE2U, UBE2V2, UBE3D, UBIAD1, UBP1, UBXN2B, UGP2, UGT1A6, UGT2A1, ULK4, UMPS, UNC5C, UNC5D, UPP2, UROD, USP25, USP35, USP38, USP46, UTF1, VAMP4, VANGL1, VASN, VIL1, VIP, VIPR1, VLDLR, VPS54, VPS8, VSIG10, VSX2, VWA2, VWA3B, VWA5A, WDFY2, WDFY4, WDPCP, WDR1, WDR41, WDR7, WFDC11, WIPF3, WNT7A, WSCD1, WWC1, WWC2, WWOX, XPR1, YAF2, YARS2, YIPF5, YTHDC2, ZBTB10, ZBTB16, ZBTB18, ZBTB20, ZBTB24, ZBTB44, ZC2HC1B, ZC3H14, ZDHHC17, ZDHHC20, ZEB1, ZFAT, ZFP64, ZFPM2, ZFYVE9, ZHX2, ZNF277, ZNF302, ZNF318, ZNF322, ZNF33B, ZNF365, ZNF366, ZNF385B, ZNF397, ZNF423, ZNF462, ZNF507, ZNF518B, ZNF521, ZNF532, ZNF618, ZNF621, ZNF648, ZNF658, ZNF674, ZNF703, ZNF704, ZNF713, ZNRF2, ZNRF3, ZPLD1, ZRSR2, ZSCAN20, ZSWIM2, ZYG11A
Column: thnov16p1386s2.xlsx-Table_S2-Unnamed_1

Paper: PMC12679572
